Source: Rummagene, which extracts columns of genes from supplementary tables. Genes are given as human symbols even where the study used another organism, and not in the table's order.

Genes (18): AKT1, AKT2, CTSA, DNAJB1, EEF1A1, GFAP, HSP90AA1, HSP90AB1, HSPA8, LAMP2, NCOR1, NFATC1, NFE2L2, PHLPP1, RAB11A, RAC1, RARA, RICTOR
Column: 44321_2025_329_MOESM5_ESM.xlsx-TableEV5-Table_EV5_TaqMan_Gene_Expression_Assay_probes_FAM_used_for_qPCR

Genes (12): AKT1, AKT2, GFAP, HSP90AA1, HSP90AB1, HSPA8, LAMP2, NCOR1, PHLPP1, RAB11A, RAC1, RICTOR
Column: 44321_2025_329_MOESM5_ESM.xlsx-TableEV5-Unnamed_1

Genes (101): ACADL, ACSL4, AGO2, ALDH1A1, ALDOA, ALDOB, ANXA1, ANXA2, ANXA4, ANXA5, APOC1, APOOL, APP, ATP11C, BBC3, BHMT, BMAL1, CAV1, CCND1, CD276, CHEK1, CIP2A, CLOCK, CREBBP, CS, CYLD, CYP27A1, DDX3X, DICER1, EIF4A1, EIF4H, ENO1, ENO2, EP300, EPHX1, EPS8, ERCC6, FBP1, FH, FTH1, G6PD, GAPDH, GLO1, GPX4, HIF1A, HK1, HK2, HMGB1, HNF1A, HSD17B4, HTT, IDH1, IDH2, IDH3A, IL6ST, ITCH, KEAP1, LDHA, LDHB, LRRK2, MAPT, MAT1A, MDH1, MDM2, MEF2A, MEF2D, MLLT11, MORC2, MST1, NCOR1, NFKBIA, NLRP3, NUP85, PARK7, PAX2, PDCD6IP, PDP1, PEA15, PGAM1, PGK1, PKM, PLIN2, PLIN3, PSMA3, PSMA5, PTEN, RCAN1, RELA, RNASE1, RND3, RYR2, SMAD3, SNCA, STING1, TARDBP, TBK1, TPI1, TPT1, TRAF6, UCHL1, YAP1
Column: 44321_2025_329_MOESM7_ESM.xlsx-DatasetEV2-ValidatedCMAsubstrates

Paper: PMC12686442
